Paper: PMC11245034
Gene lists read by software from the paper's tables and supplementary files (Rummagene). Names were converted to human gene symbols, whatever the organism studied; row order is not kept.

Column: nihpp-2024.07.03.601339v1.nxml-Table_2-Type
Genes (8): IL6, CHI3L1, CRP, MFN2, APOE, HMOX1, UBB, NEFL
